Paper: PMC3880150
Gene lists read by software from the paper's tables and supplementary files (Rummagene). Names were converted to human gene symbols, whatever the organism studied; row order is not kept.

Column: v1.xml-Table_1-Gene
Genes (41): IL1B CLIC6 ASB9 COLGALT2 PTGS2 CALD1 IGSF11 IGF2 FBN2 RBP4 ANTXR1 TFCP2L1 HLA-DQB1 EPDR1 SGIP1 CDH22 TSHZ2 XYLT1 TNS1 SSPN PTPRK ITIH5 ADCYAP1 CNGA3 PLCH2 DAPL1 CFAP95 ESR1 SLC17A6 DLK1 HADH PRPH DGKB INS CAPN13 SCD5 RGS16 SOD3 IAPP PCDH7 SFRP1

Column: v1.xml-Table_2-Gene
Genes (21): GCG MUC13 POPDC3 F10 GRIN3A SPINK4 CRH NPNT PTPRT STK32B GC IRX2 POPDC1 MUCL1 GJA3 FXYD5 LOXL4 KIAA1549L VIM ARX STC2

Column: v1.xml-Table_4-Hormone_precursor
Genes (15): IAPP CRH CHGA SCG2 PYY CALCA INS RETN SST CORT GHRL ADM HCRT GCG UCN

Column: v1.xml-Table_4-Receptor
Genes (9): SSTR2 SSTR1 SSTR3 RAMP2 HCRTR1 GLP1R SSTR4 INSR GCGR

Column: v1.xml-Table_5-Ligand
Genes (5): EFNB2 EFNA2 EFNA1 EFNB3 EFNA5

Column: v1.xml-Table_5-Recepto
Genes (6): EPHB2 EPHB3 EPHA5 EPHA8 EPHA2 EPHA4
